Source: Rummagene, which extracts columns of genes from supplementary tables. Genes are given as human symbols even where the study used another organism, and not in the table's order.

Genes (643): YTHDC1, ARCN1, RUVBL2, SNU13, SMARCC1, HIBCH, PCNP, RNF2, VPS72, MAPRE1, SMC5, GPI, UIMC1, XRCC5, PHF6, PPAT, THRAP3, KIAA1143, MTHFD2, MBD2, PRCC, FKBP3, SARNP, RPL36, HSPA9, C19orf53, ACOX1, ENSA, CPSF7, MSH6, PPIG, SNRPB2, RNMT, EIF2S2, ARL3, RPS3A, RABEP1, ATOX1, HSP90AB1, SCAF1, WDR75, OLA1, UNC119B, HPRT1, ENO1, SLC25A6, ACAD11, STMN1, TES, GMFB, RPS19, BAG2, ELAC2, DHX36, RFC1, HMGCL, PGLS, HSPA4, WDHD1, PSMB3, THOC2, NOP58, KIF23, LRRC59, ALDOA, HSPA5, SKP1, SF3A2, YWHAZ, ATRX, EEF1G, EHD4, COX5B, TARS1, PHAX, VIM, GNL3, RPL19, PSMB2, LMNA, GRPEL1, MAP9, INTS9, UBA1, SRRM1, DEK, PHC2, GSTK1, APEX1, RPL24, DFFA, ANAPC7, HMGB3, HADHA, RPL13, GART, DHX9, EIF4A1, FHL1, ZNF207, NPEPPS, GNPAT, LDHA, GABPA, CKAP5, EZR, PRDX6, LIG3, FAM50A, ACO1, SUPT16H, PLS3, CCT3, PSMA3, MSH3, RBM33, DDX17, XPO5, PPP1R14A, PUM3, ESF1, C9orf78, CDV3, CCT8, EEF1B2, SRGAP2, HNRNPDL, ADNP, HNRNPL, DHX16, METTL5, PARP1, KAT7, H1-2, PTGES3, GMPS, GIPC1, SIN3A, ACAT1, MED1, ORC2, PDCD5, FRA10AC1, VRK1, MIER1, ZNF512B, KPNA3, CNN3, RBBP7, MTA2, MIF, WIZ, SND1, PMVK, HSDL2, HMGB2, FEN1, CSRP2, RPL27, GLO1, PSAT1, RPL8, PDS5B, RCOR3, SMARCC2, PARK7, DLD, SUZ12, PNN, EEA1, EIF3A, C1orf52, SMN1, MYBBP1A, PSME3IP1, RBM25, CDK1, PRPF19, HMG20B, CDC73, EYA3, MDC1, HINT1, HSPE1, TSNAX, IMPDH2, U2AF2, TRMT1, HSPD1, ELOF1, YWHAQ, NUP205, RPS9, SSRP1, PGK1, HCFC1, SSB, PPP1CB, SMC4, DCTN1, CTTN, NSUN2, EIF3G, LENG8, NOP2, PFKL, H1-10, YWHAB, RAN, RADX, SMCHD1, SNRNP40, LARP1, CCT6A, ADSS2, SAE1, SMARCAD1, RPS2, EIF3J, ZC3H4, DBI, HACL1, YARS1, HNRNPA0, CPSF1, ACOT7, RPS13, RPL7A, NSMCE4A, PPIA, NME2, SMC3, YY1, HMGN5, WRNIP1, PRKDC, TCOF1, SRRM2, SNRPA1, AAMDC, POP1, SF3B2, SRSF6, TUFM, HYPK, NUP133, HMGA1, CBX5, PKM, PNPT1, SF3B1, RANBP1, MAPRE2, PFKM, MRPL12, GATAD2A, XPC, WBP11, TMSB10, KPNA6, HNRNPF, RRP9, NOLC1, KHSRP, URB1, FOXK2, HDAC2, SLC4A1AP, RPL10A, COPA, LMNB1, RPS3, SCP2, INTS3, TARDBP, NELFE, ZRANB2, SDHA, DCUN1D5, PRMT1, RPS20, FKBP4, PML, DHX30, DTD1, MCM6, MACROH2A1, PHYH, KPNA1, MRGBP, PHGDH, ACP1, USP7, TAMM41, SMARCA5, CSTB, ATR, PPM1G, EIF3D, RPL29, CCDC124, MTREX, FH, DDX24, RECQL, PPA1, PPA2, ZNF280C, PFKP, RPL30, CD2BP2, TPX2, HNRNPU, PRDX3, ZMYND8, SRSF4, FABP5, CHMP4B, FDPS, DDX46, KIF4A, P4HB, CUL4B, GTF3C1, YARS2, EPRS1, DDX5, POLD1, PRKAA1, PDAP1, CDK9, RPS12, NOL7, EIF3L, DDX1, SUMO2, TKT, TXNDC9, H4C1, PDIA3, RIF1, SNRPA, PRRC2A, PLRG1, RCC2, IK, GOT2, CACYBP, RALY, SFPQ, BCAS3, PAFAH1B2, SF1, RACGAP1, RBM10, MYH9, HNRNPM, NUDT21, AHCTF1, PKN2, CWC27, EIF4H, ANXA6, SLC25A5, SYMPK, NIPBL, TLN1, SLTM, SRP14, SEC31A, RNF113A, DNAJA1, MSH2, DNAJC8, PCBP1, TLE3, VARS1, HNRNPA3, SRP72, THUMPD1, IDI1, RPS21, HDGFL2, PDLIM3, KHDRBS1, RPS5, SMC2, SEC61B, RBM17, HMGA2, HSP90B1, VAPA, GATAD2B, TRIM25, RPL34, LARP7, ATAD2B, GLUD1, U2SURP, FASN, WBP4, TAGLN2, CSE1L, PHB1, BRD3, NCOR1, H2AX, ORC4, RGS10, XRCC1, PEBP1, TXN, EHHADH, RBMX, PCMT1, YWHAE, CAP1, RRP1B, MTA1, DKC1, RBBP6, ADISSP, ZBTB10, MCM3, RIOK1, ZMYM2, FAU, TRIM33, FUBP1, CANX, SRCAP, API5, ELAVL1, PPIF, WDR33, NOP14, MRPL47, DHX15, CREB1, RRS1, RPL23A, MTOR, GAPDH, SHMT2, ZC3H18, TOP1, DDX21, PELP1, HNRNPA2B1, TP53, YWHAG, HNRNPA1, SSBP1, CCT2, PSIP1, DDX39A, SATB1, HNRNPK, WAC, ECI2, PDIA6, CAPZA1, ECPAS, CFAP20, EIF4B, PSMD3, CSNK2A2, HADHB, UBE2I, ACTR1A, KIFC1, SF3A1, MATR3, PPME1, CTBP2, LBR, STIP1, PHB2, HNRNPD, TOP2A, TRA2B, WDR89, ACOT8, POLD2, CWF19L1, NEDD8, PPIH, CDC5L, RBM15, TLK2, CCT7, CDYL, RPL17, XRCC6, NUCLEOLIN, HEATR1, HMGN1, PUF60, SERBP1, SEC22B, HLTF, DDX39B, GTF2I, AQR, CIAPIN1, HSP90AA1, EPB41L2, ACAA1, NKTR, CTCF, BRD2, SRBD1, LDHB, AKAP8L, RIDA, PCBP2, PDS5A, NF1, EP400, SRSF3, NONO, PTBP1, CETN2, RPL35, PPIL4, GTF2F1, MBD3, CHD4, RPS14, ZNF516, THYN1, CAD, CAND1, CBX3, SLC27A4, KDM3B, PDLIM1, CMSS1, PSMC1, RPL23, IRF2BP1, HMGB1, ATP6V1B2, RPL14, TMPO, USP13, HDGF, PABPC1, IRS4, EEFSEC, ABCF1, BAZ1A, PRDX1, DYNLL1, CHMP5, RPP38, PIN4, MDH2, RPL11, MYH10, CHORDC1, AHSA1, GPATCH4, UBE2K, DCTPP1, NUCKS1, ADK, ARID3A, CWC15, PDIA4, PPWD1, PSMA1, PRC1, CHD3, RPA1, HSPA8, DHX38, EIF4G1, NCAPG, CKAP4, PPIB, RSL1D1, RPN1, H3-3A, CMTR1, ATIC, ARID3B, EDF1, NPM1, EEF1D, CBX2, NDUFA8, CCT5, PNKP, RCOR1, GINS3, NCBP1, RPL5, TOP2B, GSE1, ATP5F1B, CS, CISD2, GMNN, RUFY1, NAP1L1, CFL1, SUB1, RBM28, FBL, POGZ, HNRNPC, ACIN1, CFDP1, POLD3, CKB, TCP1, HNRNPAB, AGPS, BCLAF1, HTATSF1, KIF2C, EIF3H, RPUSD2, EEF2, HDAC1, PSPC1, HMBS, ATP5F1A, SH3GL1, ATP5PD, TPR, RNASEH2B, TBL1X, NASP, TRMT6, HSD17B4, PFN1, UMPS, PAICS, PTMA, H2AC7, PAFAH1B1
Column: mmc2.xlsx-Sheet1-Table_S1_List_of_the_Kbz_sites_in_the_quantitative_benzoylome
Caption: identifier PXD034187. The list of Kbz sites in the quantitative benzoylome is provided in **Table S1**  Table S1. List of the Kbz sites in the quantitative benzoylome, related to Figure 5

Paper: PMC9647509
